Gene lists read by software from the paper's tables and supplementary files (Rummagene). Names were converted to human gene symbols, whatever the organism studied; row order is not kept.

Genes (11): ZNF536, KAZN, CFAP77, ANKS1B, PDZRN4, TMEFF2, TTLL11, LIMCH1, PROM1, MARK3, CHMP4B
Column: supplementary_table_2_3_and_5_bbae487.xlsx-Supplementary_Table_2-Unnamed_8; supplementary_table_2_3_and_5_bbae487.xlsx-Supplementary_Table_3-Unnamed_5; supplementary_table_2_3_and_5_bbae487.xlsx-Supplementary_Table_3-Unnamed_6

Genes (13): CUL5, AK5, HSF2, TOP1, AFF3, PKIB, SCARA5, YAP1, TSPAN8, SERINC1, GPR39, SLFN11, PLXNA4
Column: supplementary_table_2_3_and_5_bbae487.xlsx-Supplementary_Table_5-Unnamed_6

Paper: PMC11471838
